Paper: PMC6701478
Source: Rummagene, which extracts columns of genes from supplementary tables. Genes are given as human symbols even where the study used another organism, and not in the table's order.

Column: LSA-2019-00336.nxml--Gene
Caption: Using these two types of sequences, **Table 1**  Current catalog of targeted mutations for AMLReference targetIDH1DNMT3ANPM1FLT3MYCVariant targetNUP98–NSD1NSD1–NUP98KMT2A
Genes (6): DNMT3A FLT3 IDH1 KMT2A MYC NPM1
